Paper: PMC9358046
Gene lists read by software from the paper's tables and supplementary files (Rummagene). Names were converted to human gene symbols, whatever the organism studied; row order is not kept.

Column: fcimb-12-910466.nxml--Cytokine
Caption: significantly altered the levels of cytokines that were involved in apoptosis, autoimmunity/inflammation and angiogenesis (**Table 1**)  The antibody array data of differentially expressed cytokinesTREM-1TPOKCCXCL16Pentraxin 3CCL21G-CSFCRPRAGEC5aL-SelectinIL-2 RaIL-17FMIP-2MIP-3aResistin
Genes (9): CRP, CCL20, C5, TREM1, TPO, IL17F, CCL21, CALCA, CXCL16
